Paper: PMC2940937
Source: Rummagene, which extracts columns of genes from supplementary tables. Genes are given as human symbols even where the study used another organism, and not in the table's order.

Column: v1.xml-Table_1-Gene
Genes (10): TNF, CD14, IL6, IL10, IL1RN, IL1B, CXCL8, LTA, TLR5, TLR2

Column: v1.xml-Table_1-Gene_1
Genes (7): IRAK1, ACE, IL6, IL10RA, MBL2, TLR4, BPI
